Paper: PMC4002480 (part 5 of 5)
Gene lists read by software from the paper's tables and supplementary files (Rummagene). Names were converted to human gene symbols, whatever the organism studied; row order is not kept.

Column: pone.0095987.s003.xlsx-Nuclear_ERE-Independe_E2_Genes-Down_Regulated_with_Estrogen
Genes (1062): AARS2, ABCC10, ABHD10, ABHD11, ABHD16B, ABHD17B, ABL2, ACBD4, ACOT7, ACSF3, ACTR1B, ACVR1B, ACVR2A, ADAMTS1, ADAMTS10, ADAMTS5, ADAMTS6, ADNP2, ADPRS, ADRA2A, AEBP2, AFTPH, AGRN, AGTR1, AHR, AIP, AKAP17A, AKIP1, AKIRIN1, AKR1A1, AKT1S1, ALDOA, ALG12, ALS2, AMACR, AMIGO2, ANKRD34A, ANKRD37, ANKRD50, ANKRD52, ANKS3, AP1G2, AP2A1, AP2A2, AP5B1, AP5S1, AP5Z1, APBA3, APBB3, APEX2, APLP1, APRT, AREG, ARF1, ARHGAP29, ARHGEF1, ARID5B, ARL4A, ARL5B, ARMC6, ARMCX1, ARMCX2, ARMCX5, ARPC4, ARRDC4, ARSJ, ASL, ASPSCR1, ASXL1, ATF3, ATF5, ATF6B, ATP13A1, ATP5F1D, ATXN2, ATXN7, ATXN7L2, AURKB, B3GALT2, B3GALT6, B4GALT2, BACH1, BAG2, BAMBI, BATF3, BAZ2A, BBC3, BBS12, BCAP31, BCL7B, BCS1L, BDNF, BET1L, BHLHE22, BMP4, BRD10, BRPF3, BTG1, BTG2, BYSL, C11orf87, C19orf47, C21orf58, C21orf91, C2CD2L, C2orf69, C3orf38, C3orf52, C6orf136, C8orf48, CABYR, CACNB1, CAD, CADM4, CALCOCO1, CAVIN3, CBLB, CC2D1A, CC2D1B, CCDC106, CCDC112, CCDC117, CCDC120, CCDC22, CCDC71, CCDC71L, CCDC8, CCDC9, CCL2, CCN1, CCN2, CCNG2, CCNL1, CCS, CD274, CDAN1, CDC37L1, CDC42EP2, CDK10, CDK16, CDKN1A, CDKN2A, CDKN2B, CDR2, CEBPD, CENPC, CENPO, CEP152, CEP164, CEP295, CERCAM, CHAMP1, CHD1, CHD4, CHIC2, CHID1, CHLSN, CHMP6, CHPF2, CHST14, CIAO2B, CIAO3, CIC, CITED2, CLDN1, CLDN12, CLIP3, CLK2, CMTR2, CNN1, CNOT3, CNPY3, CNRIP1, CNTROB, COASY, COL5A1, COL5A3, COL6A1, COL6A2, COPE, COQ4, CPEB2, CPSF1, CPT2, CRAT, CREBZF, CSNK1G2, CSTF1, CTAGE1, CTC1, CTTNBP2NL, CUL7, CUTA, CWC22, CXCL1, CXCL8, CXXC1, CYB561A3, CYB561D1, CYBC1, CYC1, CYREN, CYTH2, DAB2, DACT1, DAGLB, DAPK3, DBF4B, DBNL, DCAF15, DCBLD1, DCLK1, DCLRE1B, DDIT3, DDIT4L, DDRGK1, DDX28, DDX31, DDX39A, DDX3X, DDX59, DEDD2, DENND4B, DEPDC7, DHRS2, DHX30, DHX34, DIO2, DIPK2A, DKK1, DLC1, DLG4, DMWD, DNAJB12, DNAJB4, DNAJB9, DOP1A, DPP3, DRAM1, DRG2, DSE, DSEL, DTX2, DUS1L, DUS3L, DUSP16, DUSP4, DVL2, DYRK1B, DYRK2, E2F3, E2F7, E2F8, ECH1, ECSIT, EDN1, EEF1D, EFEMP2, EGR1, EIF3G, ELAC2, ELOVL1, ELOVL4, EMC10, EMP3, ENAM, EPC2, EPN1, ERBB3, ERCC2, EREG, ERF, ESR1, ETAA1, EXO1, EXO5, F2RL2, FADD, FAM110B, FAM111A, FAM111B, FAM117A, FAM53C, FAM76A, FAM76B, FANCF, FANCM, FARSA, FASTK, FASTKD4, FBXL12, FBXL14, FBXL5, FBXO11, FBXO30, FBXO46, FBXO5, FERMT2, FGF2, FGF20, FGF5, FHIP1B, FICD, FIGN, FILIP1L, FIZ1, FKBP2, FLRT2, FMN2, FNIP2, FOS, FOXG1, FOXN2, FRMD6, FRS2, FST, FXR2, FZD1, FZD4, FZD8, FZR1, G6PC3, GAA, GADD45A, GADD45GIP1, GALE, GALK1, GAS1, GBP3, GBP5, GCNT1, GCSAM, GDF15, GGA1, GGT7, GHDC, GIPC1, GLCCI1, GLMP, GLYCTK, GNAI1, GNAS, GNE, GORAB, GPAA1, GPANK1, GPN2, GPR176, GPR85, GRAMD2B, GRIN2D, GRK6, GRPR, GSK3A, GSTZ1, GTF2B, GTF2E1, GTF2H4, GTPBP2, GTPBP6, H1-2, H2AC6, H3C4, H3C6, HAS2, HCFC1, HDAC9, HEATR6, HECA, HECTD3, HEMK2, HERPUD1, HEY1, HGS, HINFP, HIVEP1, HMGCR, HMGCS1, HNRNPDL, HPS6, HROB, HSF2, HSPA1A, HSPBP1, HTR1B, HTRA2, ID1, ID4, IFIT2, IFNE, IFNGR2, IFRD1, IGFBP3, IKBKE, IKZF2, IL15, IL18, IL1B, IL7R, INAFM1, INCENP, ING1, ING3, INHBA, INO80E, INSIG1, INTS5, INTS6, IPMK, IQCC, IRF2BP1, IRS1, ISOC2, ITPA, ITPRID2, JAG1, JMJD4, JOSD2, JRKL, JUN, KAT5, KAT7, KBTBD2, KBTBD6, KBTBD7, KBTBD8, KCNJ8, KDM3A, KDM6B, KIFC1, KIFC3, KITLG, KLC2, KLF5, KLF6, KLHL15, KLHL28, KRTAP1-5, KTI12, LAMTOR2, LARP6, LAYN, LCA5, LCMT2, LDLR, LEMD3, LHX9, LIG4, LIN54, LIX1L, LMO4, LPAR6, LPIN2, LRATD2, LRCH4, LRIF1, LRIG3, LRP1, LRRC4C, LRRC8C, LSM14B, LTBP4, LURAP1L, LYPD1, LYSMD3, LZTR1, MAB21L2, MAD1L1, MALT1, MAMSTR, MAN2B1, MAP1S, MAP3K1, MAP3K12, MAPK12, MAST2, MAZ, MBD3, MBIP, MBLAC2, MBOAT7, MC4R, MCL1, MCM9, MCPH1, MCRS1, MED12, MED12L, MED16, MED17, MEGF8, MEN1, MEPCE, MEX3B, MEX3C, MFHAS1, MGRN1, MIER1, MIER2, MIIP, MIMS1, MIS12, MKX, MLX, MMP19, MOGS, MOK, MON1B, MOSPD2, MPP3, MRM1, MRPL41, MRPL53, MSANTD4, MSC, MTG1, MTMR11, MTX1, MUL1, MUS81, MUTYH, MVD, MVP, MYLIP, MYO19, MYO1C, MZF1, N4BP1, NAA60, NAB1, NABP1, NADK, NAGK, NAGLU, NAP1L3, NAT14, NCAPH2, NCDN, NDST2, NECTIN3, NECTIN4, NFATC4, NFE2L2, NFKB1, NFKBIL1, NFKBIZ, NFXL1, NFYA, NIT1, NLK, NLRC5, NLRP10, NME2, NOB1, NOCT, NOG, NOP53, NPAS1, NPAT, NPRL3, NR1H2, NR2C2AP, NR2F1, NR2F2, NRBF2, NRDE2, NRG1, NRM, NRSN2, NT5C, NUDT22, OBSL1, OCLN, OSBPL5, OSGIN2, OTUD1, P2RX4, P3H3, P4HB, PABIR1, PABPC1L, PABPC4L, PAGR1, PALB2, PANK1, PAPOLG, PARP8, PATZ1, PBX2, PCDH18, PCDH9, PCDHGA9, PCDHGB5, PCGF2, PDCD7, PDE4B, PDE4D, PDE4DIP, PELI3, PELP1, PEX12, PEX16, PEX5, PFAS, PGBD1, PGLS, PHETA2, PHF1, PHF13, PHF23, PHLDA1, PHLPP1, PIAS4, PICK1, PIGO, PIGQ, PIGT, PIK3CG, PIK3R1, PIN1, PIP4P1, PIP4P2, PITX2, PLAUR, PLCXD2, PLEKHJ1, PLEKHM1, PLK2, PLPP6, PNRC1, POFUT4, POGZ, POLD1, POLG, POLL, POLR1H, POLR3D, POLR3H, POMGNT2, PPIL2, PPP1R12C, PPP1R15A, PPP1R35, PPP2R5B, PPRC1, PRAG1, PRDM4, PRDM8, PRR12, PRR14L, PRR15, PRR22, PRX, PTBP1, PTGER4, PTGS2, PTHLH, PTOV1, PTPN21, PTPN23, PTPRC, PTX3, PUF60, PURG, PWP2, PYCR2, PYGO2, QSOX1, QTRT1, RAB11B, RAB30, RAB9A, RABEP2, RABGGTA, RAD23A, RANBP3, RAP2B, RARG, RASSF9, RBM10, RBM15B, RBM19, RBMXL1, RCAN1, RCL1, RCN3, RECQL4, RECQL5, REL, RELA, RELB, RELL2, RESF1, REST, REXO1, RFX1, RGMB, RGS2, RGS4, RHBDD2, RHBDD3, RHOBTB1, RHOG, RIOK2, RIPK2, RLIG1, RND3, RNF111, RNF122, RNF123, RNF144B, RNF145, RNF146, RNF182, RNF25, RNF26, RNF41, RNH1, ROBO3, RPAP1, RPL13, RPL8, RPRD2, RPS6KA4, RRP12, RRP8, RSBN1, RSBN1L, RSRC2, RTKN, RUNX1, RUSF1, S1PR1, SACK1H, SALL2, SAMD1, SAMTOR, SARS2, SAV1, SC5D, SCAF1, SCAMP2, SCAND3, SCYL3, SERPINB2, SERPINB8, SERTAD1, SERTAD3, SERTAD4, SESN1, SESN2, SETD1A, SF3A2, SFI1, SGSM2, SGSM3, SH2B1, SH3RF1, SHARPIN, SHISA3, SHKBP1, SHOC2, SIGMAR1, SIM1, SIRT6, SLC12A4, SLC19A1, SLC22A17, SLC25A10, SLC2A3, SLC35A2, SLC35A4, SLC35G2, SLC37A4, SLC38A10, SLC38A2, SLC38A7, SLC39A1, SLC3A2, SLC43A3, SLC4A3, SLC52A2, SLC67A2, SLITRK5, SLX4, SMAD1, SMAP2, SMARCB1, SMIM29, SMURF1, SNAPC1, SNUPN, SNX16, SOCS2, SOCS6, SOX4, SP4, SPACA6, SPATA31H1, SPIN3, SPINDOC, SPNS1, SPRED3, SRA1, SRCAP, SSTR1, STARD13, STARD4, STAT2, STIM2, STK17B, STK36, STRN4, STX3, SUOX, SYDE2, SYNC, SZT2, TAB1, TAF10, TAF1A, TAF6, TAF6L, TAGLN, TAOK2, TARBP2, TBC1D10B, TBC1D17, TBC1D22B, TBC1D25, TBCC, TBPL1, TBX18, TCF25, TCP11L1, TEDC1, TENT5A, TEP1, TET2, TEX264, TFAP2A, TFE3, TGFB1, TGFB1I1, TGFB2, THAP1, THOC5, THSD1, TICRR, TIGD5, TIMM17B, TLCD5, TLE4, TLN1, TLNRD1, TLR4, TM4SF1, TMCC2, TMCO6, TMEM101, TMEM134, TMEM177, TMEM200A, TMEM214, TMEM217, TMEM222, TMEM39B, TMEM41A, TMEM47, TMEM70, TNFAIP8, TNFRSF11B, TNFSF4, TNFSF9, TOMM40, TOPORS, TOR2A, TOR3A, TP53INP1, TRAF2, TRAM1L1, TRAPPC14, TRAPPC5, TRIB2, TRIB3, TRIM27, TRIM38, TRIM39, TRIM41, TRIM45, TRIR, TRNP1, TRO, TSC22D1, TSC22D2, TSLP, TSPAN4, TSPYL2, TTI2, TTLL4, TUBG1, TUBG2, TUBGCP2, TUT1, TWIST1, TXNIP, TXNRD1, TXNRD2, TYSND1, U2AF2, UBA7, UBE2C, UBE2M, UBXN1, UBXN11, UCP2, USF3, USP19, USP21, USP42, USP43, UTP25, VAC14, VARS1, VASP, VCAM1, VEGFC, VKORC1, VMP1, VPS37C, WDCP, WDR24, WDR47, WDR62, WDR81, WDR89, WNK4, WRAP53, WWP2, XPC, XRCC1, YDJC, YIF1A, YIPF2, YJU2, YJU2B, YPEL4, ZBED11, ZBTB11, ZBTB12, ZBTB14, ZBTB17, ZBTB18, ZBTB22, ZBTB3, ZBTB34, ZBTB39, ZBTB41, ZBTB45, ZC3H10, ZC3H4, ZDBF2, ZDHHC12, ZDHHC16, ZFHX2, ZFHX4, ZFP64, ZFP82, ZFPL1, ZFTA, ZFX, ZFYVE19, ZFYVE27, ZIC1, ZKSCAN7, ZMYM3, ZNF100, ZNF112, ZNF132, ZNF142, ZNF18, ZNF182, ZNF184, ZNF189, ZNF200, ZNF202, ZNF205, ZNF217, ZNF219, ZNF221, ZNF227, ZNF229, ZNF232, ZNF236, ZNF260, ZNF274, ZNF28, ZNF280B, ZNF281, ZNF283, ZNF300, ZNF322, ZNF324, ZNF324B, ZNF335, ZNF343, ZNF347, ZNF365, ZNF384, ZNF430, ZNF431, ZNF438, ZNF445, ZNF45, ZNF470, ZNF48, ZNF500, ZNF512B, ZNF513, ZNF526, ZNF540, ZNF548, ZNF549, ZNF561, ZNF562, ZNF566, ZNF574, ZNF579, ZNF582, ZNF583, ZNF607, ZNF619, ZNF641, ZNF646, ZNF654, ZNF668, ZNF670, ZNF678, ZNF687, ZNF689, ZNF691, ZNF695, ZNF699, ZNF701, ZNF707, ZNF71, ZNF772, ZNF773, ZNF784, ZNF791, ZNF80, ZNF821, ZNF829, ZNF85, ZNF850, ZNF865, ZNFX1, ZSCAN26, ZSWIM4, ZSWIM8, ZXDB, ZYX

Column: pone.0095987.s003.xlsx-Extra-Nuclear_E_Regulated_Genes-Upregulated_with_Estrogen
Genes (421): AADAT, AAGAB, AAMDC, ABRAXAS2, ACOX1, ACYP1, ADAM8, ADAM9, ADAMTSL2, ADAR, ADD2, ADORA1, AFAP1L1, AHCYL1, AIG1, ALDH3B2, ALOX15, ALOX5AP, ANAPC16, ANK3, ANKRD1, ANP32E, ANPEP, ANXA2R, AP3S1, APOA4, ARID3C, ARL15, ARL3, ASAH1, ASAP2, ASIC1, ASPH, ATG16L1, ATG9B, ATOH8, BBOF1, BCAS4, BCCIP, BCLAF3, BCORL1, BCR, BDKRB2, BEGAIN, BKGD, BLOC1S2, BLVRA, BRK1, BRSK1, C10orf90, C2CD4A, C3orf62, C3orf80, C9orf78, CACNG4, CAMK2A, CAMK2G, CAMKV, CASQ1, CCDC91, CCNA1, CD109, CD58, CD59, CDV3, CEP15, CEP89, CERS1, CHMP5, CHRNA3, CHRND, CIBAR1, CLASP2, CMC4, CNIH1, COG6, COL6A3, COL9A3, COMMD10, COPS4, CORO1A, COX11, COX16, COX7A2, CPN2, CRHBP, CRIP1, CRYBG2, CRYZL1, CSDE1, CSF2RB, CWF19L1, CXCR5, DCUN1D5, DENND2C, DHRSX, DHX32, DHX40, DLGAP3, DLX2, DLX4, DMKN, DNAAF19, DNAAF3, DNAJA4, DNAJC18, DPY19L4, DZIP3, ECE1, EFHD1, EIF3A, EIF4H, ELF4, ELFN1, EMC2, EMC3, EMP1, EMX1, ENDOU, EPHA4, ERO1B, EXOC3L1, EXOC6, FAM177A1, FAM32A, FITM1, FKBP3, FLVCR2, FNDC11, FOXL1, FRA10AC1, FUNDC2, GABRB1, GAL3ST1, GBX1, GCK, GDF7, GLT8D2, GNG10, GPD1L, GPR153, GPR179, GRB7, GRK4, GRM2, GTF2A2, GTF2H5, GYPC, HAUS2, HCRTR1, HERC5, HIGD1A, HLA-F, HMGN2, HNRNPA3, HNRNPC, HOXC9, HSPA14, IFI30, IFITM1, IFITM10, IL17B, IL6R, IMPA2, IMPACT, INSM1, INSR, IPO11, IRX2, ISG20, ISG20L2, ITGAE, ITGB3BP, ITGB5, IYD, KCNC1, KCNS3, KISS1R, KLK4, KRT19, KRT86, L2HGDH, LARP1B, LCE1B, LCN2, LEFTY1, LGALS3, LGALS9, LGI3, LGR5, LPCAT2, LPL, LRR1, LRRC20, LRRC36, LRRC61, LSM5, LTC4S, MAP4K3, MAPK9, MATR3, MB, MBOAT2, MDK, METTL1, MICOS10, MKRN1, MLKL, MLXIPL, MORF4L1, MPHOSPH10, MPP1, MPRIP, MRFAP1L1, MRPL1, MRPL19, MRPL21, MRPL22, MRPL47, MSANTD1, MT1E, MYBPC2, MYCN, MYD88, MYH6, MYH7, MYO6, NAA35, NAP1L1, NCF2, NCOA4, NDRG1, NDUFA1, NDUFA6, NDUFAF2, NDUFB1, NDUFB3, NEK2, NFYB, NHLRC4, NLRP3, NMB, NMNAT1, NOS2, NPTX2, NRG2, NUP37, OGFRL1, OIP5, OPTC, OTOP2, OVGP1, PAK1, PANX1, PAQR3, PARP9, PBX1, PCGF6, PCNP, PDCD10, PDK1, PGBD5, PHACTR1, PIGY, PIK3R5, PIMREG, PKNOX1, PLEKHA7, PLEKHB2, PLIN5, PMPCB, PNMA2, PNMA3, PON2, POP1, PPP1R2, PPP1R27, PPP2R2C, PRDM1, PRDM16, PROS1, PRR5, PRSS8, PSAPL1, PSMA3, PSMA6, PTGDR2, PTGS1, PTP4A2, PYROXD2, RAB18, RAB33A, RAB8B, RAP1B, RASSF8, RBM14-RBM4, RFTN1, RGS9BP, RHOU, RIPOR2, RNF112, RPL23A, RPL27A, RPL9, RPP30, RPS7, RPS8, RRN3, RTN2, RTN4RL2, S100A14, S1PR3, SAP18, SAXO2, SBSN, SCN5A, SEMA5B, SERBP1, SERPINA3, SFPQ, SGO1, SH2B3, SHISA4, SIAH3, SKAP2, SKIC8, SKOR1, SLC12A6, SLC12A8, SLC16A3, SLC1A1, SLC2A4, SLC30A1, SLC38A3, SLC66A3, SLITRK4, SLU7, SMAGP, SMDT1, SNRNP40, SNRPG, SNX2, SP100, SP140L, SPC25, SPDEF, SRSF1, SRSF3, STAC2, STEEP1, STN1, STX8, SYT13, SYT5, TAL1, TBC1D15, TBC1D2, TBCA, TDRKH, THAP12, THPO, TIAM2, TIPIN, TLX1, TMBIM4, TMCO1, TMEM121, TMEM126B, TMEM215, TMEM231, TMPRSS6, TNFRSF8, TNS1, TPM3, TRAPPC13, TRIM63, TRIP4, TRPM3, TSFM, TSPAN5, TTBK1, TTC9, TUB, TXNDC15, UBALD2, UBB, UBE2B, UBE2E1, UBTF, UEVLD, UGDH, UGGT2, UNCX, UQCC1, UQCC5, UQCRB, UQCRH, USHBP1, USP16, USP3, VMA22, VRK1, VSIG10L, VWF, VXN, WASF3, WDR12, WDR41, WNT1, WNT3A, XPA, XRCC5, YPEL5, YWHAQ, ZBTB24, ZDHHC22, ZFAND2A, ZFP92, ZIC2, ZNF276, ZNF529

Column: pone.0095987.s003.xlsx-Extra-Nuclear_E_Regulated_Genes-Down_Regulated_with_Estrogen
Genes (686): A1BG, ABCB6, ABHD4, ABL1, ACAD10, ACAP1, ACAP3, ACLY, ACOT11, ACSM4, ACTA2, ACTC1, ADAMTS13, ADAMTSL4, ADAT3, ADCY2, ADGRL1, ADRB1, AFAP1, AGER, AGO3, AKAP9, ALG10B, ALG3, ALKBH6, ALMS1, AMDHD2, AMIGO1, AMMECR1L, AMOT, ANKEF1, ANO8, ANXA6, AP1M1, AP2M1, APC, ARHGAP1, ARHGAP12, ARHGAP17, ARHGDIA, ARHGDIB, ARHGEF25, ARHGEF5, ARL2, ARMCX6, ARSA, ASAP3, ASB16, ASPHD1, ASXL2, ATF7, ATG2A, ATL1, ATN1, ATP1A1, ATP8A1, ATXN2L, AVL9, B9D1, BASP1, BCAM, BICRA, BICRAL, BLID, BOK, BRAT1, BRD2, BSG, C18orf21, C18orf54, C19orf25, C19orf44, C2orf42, C5orf46, CACNA1A, CALCRL, CALHM5, CAMSAP2, CAMTA2, CAPN10, CAPNS1, CARM1, CASP2, CCDC142, CCDC186, CCDC190, CCDC57, CCDC61, CCDC81, CCDC85A, CCDC85B, CCDC89, CCNJ, CCNO, CCP110, CD300LG, CDH4, CDH8, CDK11A, CDK5RAP3, CENATAC, CENPT, CEP170B, CEP78, CEP97, CGAS, CGREF1, CHD5, CHERP, CHST5, CHTF18, CLASRP, CLDN20, CLOCK, CMBL, CMTM3, CNN2, COBLL1, COG8, COL12A1, COL14A1, COL24A1, COL7A1, COL8A1, COMMD4, COQ8B, COTL1, CPED1, CPNE1, CPT1C, CRELD1, CRIP2, CROCC, CRYAB, CSKMT, CSPG4, CTSF, CTU1, CXCL6, CYB5R1, CYB5R3, CYBA, CYFIP2, CYP26C1, D2HGDH, DBN1, DCAF1, DDI2, DDR1, DDX11, DEDD, DHCR24, DIRAS3, DISC1, DISP2, DNAJB2, DNAJC27, DNAJC4, DNAJC6, DOCK3, DOK3, DPH7, DPM2, DPP7, DPPA3, DTX3, DTYMK, DYNLL1, DYRK3, E2F1, EBLN2, EEF2KMT, EEFSEC, EGFL7, EHMT1, EHMT2, EIF2AK3, EIF4G1, EML3, ENTR1, EOMES, EPHA5, EPHA7, EPOR, EPPIN, ERI3, ESYT1, EXOC8, F2R, FAAP20, FAAP24, FADS2, FAM110A, FAM174C, FAM186B, FAM222B, FAM3A, FANCB, FANCG, FASN, FAT4, FBN2, FBP2, FBRS, FBXO10, FBXO38, FCAR, FCSK, FGD1, FHIP2B, FLACC1, FOXRED1, FPGS, FRAS1, FSD1, FUOM, GAB2, GALNT3, GALNT4, GARRE1, GASK1B, GBP2, GGA3, GLI2, GLI4, GNAO1, GPR37, GPR88, GRAMD1A, GREB1L, GREM2, GRIA4, GRN, GTF2A1, H2AX, H3C1, HAUS7, HBP1, HCFC2, HDAC10, HEMK1, HFE, HHIPL1, HNRNPL, HNRNPUL1, HOMER3, HPS4, HRCT1, HSPA4L, HSPG2, HYOU1, IDH3G, IDUA, IGDCC4, IKZF5, IL18BP, ILF3, INPP4B, INPPL1, INSM2, INTS1, ISL1, ITGA3, JPH1, KATNIP, KCND3, KCNH1, KCNS1, KCTD8, KDM5B, KHDC1, KHNYN, KIAA0825, KIAA1958, KICS2, KIF13B, KIF18B, KIRREL3, KISS1, KLC3, KLHDC4, KLHL22, KLHL36, KLHL42, KLHL6, KMT2A, KRI1, KRT5, KRT84, KRTCAP3, LACTB, LAMB2, LASP1, LENG8, LHPP, LIG1, LIMS2, LIPE, LLGL1, LMNB2, LMO7, LOXL2, LRRCC1, LRRK1, LRSAM1, LRTM3, LSAMP, LTB4R2, LUC7L, LYPD6, MACROD1, MAGED1, MAGI3, MAMDC4, MAN2C1, MANBA, MAP1LC3A, MAP3K10, MAP4K2, MAPRE3, MARK2, MARVELD3, MCAT, MCM7, MCOLN1, MDM2, MED30, MED7, MEGF6, MEOX2, MGP, MIB2, MICOS13, MINK1, MLF2, MLYCD, MMP12, MORN1, MPND, MPST, MRC2, MROH1, MRPL2, MRPL28, MRPL4, MRPS12, MSLN, MSTO1, MTA1, MTCH1, MTFP1, MTLN, MTO1, MYH2, MYH7B, MYL9, MYPOP, MZT2A, MZT2B, NAA10, NAA40, NADK2, NAPEPLD, NAV3, NBPF15, NCKAP5L, NDNF, NDOR1, NDUFS7, NELFB, NEURL4, NF2, NFIC, NFRKB, NIPAL1, NIPAL4, NLRP1, NONO, NOSIP, NOX5, NT5DC2, NUDT18, NUP153, NUP62CL, NYNRIN, ODAPH, OLFML2B, OPA3, OSBP, P2RY1, P4HTM, PACS2, PAFAH1B3, PARD6A, PARP16, PAWR, PCBD1, PCDHGC5, PCIF1, PCNX3, PDE1B, PDE6A, PDF, PDIK1L, PDLIM7, PEA15, PEPD, PEX1, PEX6, PGAP1, PGAP2, PGBD4, PGGHG, PHPT1, PHYKPL, PI4KA, PIAS1, PID1, PIDD1, PIK3CA, PIK3R4, PILRB, PISD, PKN3, PLD3, PLEKHG1, PLEKHH3, PLOD3, PLPPR2, PLXNB2, PMS1, PNKP, PNPLA6, PNPLA8, PNPO, POC5, POLR1A, POLR2I, POLR3E, POM121C, POMT2, POU4F1, PPDPF, PPFIBP2, PPOX, PPP1R16A, PPP2R3B, PRADC1, PRAF2, PRICKLE1, PRKAA2, PRKAB1, PRKCSH, PRMT2IP, PROSER3, PRPF8, PRR14, PRRC2A, PRRC2B, PSAP, PTCHD4, PTEN, R3HDM4, RAB27B, RANBP10, RANGAP1, RASA4, RBM23, RETREG3, RGMA, RGS20, RHBDF1, RHCE, RHOJ, RICTOR, RMND5B, RNASE7, RNF139, RNF166, RNF217, RNF43, RNPEPL1, RPL18A, RPLP1, RPS14, RPS19BP1, RPUSD3, RSRP1, RTKN2, RTN4, RTTN, RXYLT1, SACS, SAMD4B, SCARF2, SCN2B, SCRIB, SCRN2, SDF2L1, SDF4, SDK1, SDR39U1, SELENOM, SELENOW, SEMA3D, SEMA3E, SERAC1, SERP2, SF1, SGF29, SGSH, SH3RF2, SH3TC2, SHROOM1, SIAH1, SIRT2, SIX5, SKIC2, SKP2, SLC16A9, SLC1A3, SLC25A34, SLC25A35, SLC25A6, SLC26A1, SLC27A4, SLC28A2, SLC2A4RG, SLC32A1, SLC33A2, SLC35C1, SLC35E2B, SLC39A5, SLC75A1, SLFNL1, SNPH, SNRNP70, SNX27, SOX13, SPDYE3, SPEG, SPHK2, SPPL2B, SPRY2, SPTLC2, SRM, ST8SIA1, ST8SIA4, STARD9, STK11IP, STK25, STOML1, STPG3, SVEP1, SYDE1, SYNGR2, SYNJ1, TAF1C, TAGLN2, TBC1D16, TBC1D22A, TBL3, TBX20, TCEAL2, TCHH, TECPR2, TECTA, TENT5C, THBS1, THNSL2, THOC6, TIGAR, TIGD7, TIMM13, TMED3, TMED8, TMEM108, TMEM11, TMEM130, TMEM175, TMEM185A, TMEM205, TMEM63A, TMEM94, TMPRSS5, TMPRSS9, TMTC1, TNRC6C, TOP3B, TOR4A, TOX, TP53I13, TP53I3, TPGS1, TRAP1, TRAPPC8, TRIM28, TRIM3, TRIM68, TRIM71, TRMT1, TRMT2A, TROAP, TSACC, TSPAN2, TST, TSTD2, TTC21B, TTC31, TUBA1B, TUBB6, TUBGCP6, TYK2, TYRP1, UAP1, UBA1, UBAC2, UBN2, UNC45A, UNG, USP38, USP53, USP54, VEGFB, VLDLR, VWDE, WDR18, WDR90, WEE1, WRNIP1, XRCC3, YIPF3, ZC3H13, ZC3H3, ZCCHC18, ZFAT, ZFPM2, ZGPAT, ZIC5, ZKSCAN5, ZMAT1, ZNF10, ZNF133, ZNF140, ZNF195, ZNF234, ZNF248, ZNF266, ZNF280D, ZNF337, ZNF341, ZNF418, ZNF432, ZNF471, ZNF473, ZNF480, ZNF485, ZNF496, ZNF507, ZNF514, ZNF543, ZNF570, ZNF571, ZNF597, ZNF609, ZNF622, ZNF626, ZNF628, ZNF652, ZNF674, ZNF680, ZNF692, ZNF708, ZNF747, ZNF76, ZNF766, ZNF771, ZNF775, ZNF776, ZNF785, ZNF79, ZNF8, ZNF804A, ZNF841, ZNF91, ZNHIT2

Column: pone.0095987.pdf-1-Up-regulated
Genes (17): AQP5, C11orf86, CCN5, CDX2, FGF8, FOXE3, GFAP, HS3ST6, IGLON5, MIOX, MYT1L, NKX2-3, OXT, PGLYRP2, RNF223, TH, TMIE

Column: pone.0095987.pdf-1-Down-regulated
Genes (17): ARL14, C6orf141, CLDN14, DUSP6, ESM1, GALNT13, GMNC, IL6, KCNJ2, KLF14, LDLRAD4, MYCT1, RUNX1T1, SLITRK1, SLITRK6, TNF, VIT

Column: pone.0095987.pdf-2-Gene_Symbol
Genes (18): ALPG, CEBPA, CYTH4, DLL4, ELF3, FGF4, GATA5, GPR20, LOXL4, NT5C1A, PDGFB, PRR35, RASD1, SMTNL2, SOX18, TAS1R1, VSX2, WFIKKN2

Column: pone.0095987.pdf-2-Gene_Symbol_1
Genes (14): ADAMTS1, BHLHE22, CITED2, DKK1, ESR1, FGF20, HAS2, LURAP1L, MC4R, NFKBIZ, PTGER4, RARG, RASSF9, SSTR1

Column: pone.0095987.pdf-3-Up-regulated
Genes (16): APOA4, CHRND, CPN2, INSM1, KLK4, LCN2, LEFTY1, MB, MYCN, MYH6, OTOP2, PPP1R27, PSAPL1, TLX1, UNCX, WNT3A

Column: pone.0095987.pdf-3-Down-regulated
Genes (13): ACSM4, ADCY2, BLID, EPPIN, GPR88, H3C1, ISL1, KRT5, KRT84, MEOX2, SLC32A1, TCEAL2, ZIC5
